Source: Rummagene, which extracts columns of genes from supplementary tables. Genes are given as human symbols even where the study used another organism, and not in the table's order.

Genes (5): ELANE GAPDH IL33 F2RL2 AZU1
Column: tcr-14-03-1737.nxml-Table_1-Primers

Paper: PMC11985209
